Paper: PMC10616092
Gene lists read by software from the paper's tables and supplementary files (Rummagene). Names were converted to human gene symbols, whatever the organism studied; row order is not kept.

Column: 41467_2023_42682_MOESM4_ESM.xlsx-CSF_Plasma_logFC-Unnamed_0; 41467_2023_42682_MOESM4_ESM.xlsx-CSF_Discovery_DEA-Protein; 41467_2023_42682_MOESM4_ESM.xlsx-CSF_Replication_DEA-Protein
Caption: expressed (p < 0.05) in the replication cohort (Fig. 2b, c; see Supplementary Data **1**)  Supplementary Data 1
Genes (1001): ABHD14B ABL1 ACAN ACP5 ACP6 ACTA2 ACVRL1 ACY1 ADA ADA2 ADAM15 ADAM22 ADAM23 ADAM8 ADAMTS13 ADAMTS15 ADAMTS16 ADAMTS8 ADGRB3 ADGRE2 ADGRE5 ADGRG1 ADGRG2 ADM AGER AGRN AGRP AHCY AKR1B1 AKR1C4 ALCAM ALDH1A1 ALDH3A1 AMBN AMIGO2 AMY2A AMY2B ANG ANGPT1 ANGPT2 ANGPTL1 ANGPTL2 ANGPTL3 ANGPTL4 ANGPTL7 ANPEP ANXA3 ANXA4 AOC3 APEX1 APLP1 APOM APP APRT AREG ARSA ARSB ART3 ASAH2 ASGR1 ATOX1 ATP5IF1 AXL B4GALT1 B4GAT1 BAG6 BAIAP2 BAMBI BCAM BCAN BCL2L11 BGN BIN2 BLMH BLVRB BMP4 BMP6 BOC BPIFB1 BSG BST1 BST2 BTC BTN2A1 BTN3A2 C1QA C1QTNF1 C2 C2CD2L C4BPB CA1 CA11 CA12 CA13 CA14 CA2 CA3 CA4 CA6 CA9 CALB1 CALB2 CALCA CANT1 CAPG CASP3 CASP8 CBLIF CBLN4 CC2D1A CCDC80 CCL11 CCL14 CCL15 CCL16 CCL17 CCL18 CCL19 CCL2 CCL21 CCL22 CCL23 CCL24 CCL25 CCL3 CCL4 CCL8 CCN1 CCN2 CCN3 CCN4 CCN5 CD109 CD14 CD160 CD163 CD164 CD177 CD1C CD200 CD200R1 CD209 CD22 CD244 CD27 CD274 CD276 CD28 CD300C CD300E CD300LF CD300LG CD302 CD33 CD38 CD4 CD40 CD40LG CD46 CD48 CD5 CD55 CD58 CD59 CD6 CD63 CD69 CD74 CD79B CD83 CD84 CD8A CD93 CD99 CD99L2 CDC37 CDCP1 CDH1 CDH15 CDH2 CDH3 CDH5 CDH6 CDHR1 CDHR5 CDNF CDON CEACAM1 CEACAM21 CELA3A CES1 CFC1 CGA CGREF1 CHGB CHI3L1 CHIT1 CHL1 CHRDL1 CHRDL2 CIAPIN1 CKAP4 CLEC11A CLEC14A CLEC1A CLEC4A CLEC5A CLEC6A CLEC7A CLMP CLPS CLSTN1 CLSTN2 CLUL1 CNDP1 CNPY2 CNPY4 CNTN1 CNTN2 CNTN3 CNTN4 CNTN5 CNTNAP2 COL18A1 COL1A1 COL4A1 COL6A3 COL9A1 COLEC12 COMP COMT CPA1 CPA2 CPB1 CPE CPM CPPED1 CPVL CPXM1 CR2 CRACR2A CRADD CREG1 CRELD2 CRH CRHBP CRIM1 CRIP2 CRIPTO CRISP2 CRKL CRLF1 CRTAC1 CRTAM CSF1 CSF2RA CST3 CST5 CST6 CST7 CSTB CTRB1 CTRC CTSB CTSC CTSD CTSF CTSH CTSL CTSO CTSS CTSV CTSZ CX3CL1 CXADR CXCL1 CXCL10 CXCL11 CXCL13 CXCL16 CXCL3 CXCL5 CXCL8 CXCL9 DAB2 DAG1 DBI DBNL DCBLD2 DCN DCTN6 DCTPP1 DDAH1 DDC DDR1 DFFA DKK1 DKK3 DKK4 DKKL1 DLK1 DLL1 DNAJA2 DNER DNMBP DNPH1 DPEP2 DPP10 DPP4 DPP6 DPP7 DPT DRAXIN DRG2 DSC2 DSG2 DSG3 DTX3 ECE1 EDA2R EDAR EDIL3 EFEMP1 EFNA1 EFNA4 EGF EGFL7 EGFR EGLN1 EIF4EBP1 EIF5A ELOA ENG ENO1 ENO2 ENPP2 ENPP5 ENPP7 ENTPD2 ENTPD5 ENTPD6 EPCAM EPHA1 EPHA10 EPHA2 EPHB4 EPHB6 EPS8L2 ERBB2 ERBB3 ERBB4 ERP44 ESAM ESM1 EZR F11R F2R F3 F7 F9 FABP1 FABP2 FABP4 FABP5 FAM3B FAM3C FAP FAS FASLG FCAR FCER2 FCGR2A FCGR3B FCN2 FCRL1 FCRL5 FETUB FGF19 FGF23 FGF5 FGFR2 FIS1 FKBP4 FLRT2 FLT1 FLT3 FLT3LG FLT4 FOLR1 FOLR2 FOLR3 FRZB FST FSTL3 FUCA1 FURIN FUT8 FXN FYB1 GAL GALNT10 GALNT2 GALNT7 GAS6 GCNT1 GDF15 GFAP GFER GFRA1 GFRA2 GFRA3 GGH GGT1 GGT5 GH1 GHRL GLB1 GLO1 GLOD4 GLRX GMPR GNLY GOLM2 GP1BA GPC1 GPC5 GPNMB GPR37 GRK5 GRN GRPEL1 GSTA1 GSTP1 GUCA2A GUSB GZMA GZMB GZMH HARS1 HAVCR1 HAVCR2 HBEGF HDGF HEXIM1 HGF HLA-DRA HLA-E HMOX1 HMOX2 HNMT HS6ST1 HSPA1A HSPB1 HSPB6 HSPG2 HTRA2 HYAL1 HYOU1 ICAM1 ICAM2 ICAM3 ICAM4 ICAM5 ICOSLG IDS IDUA IFNGR1 IFNGR2 IFNLR1 IGF1R IGF2R IGFBP1 IGFBP2 IGFBP3 IGFBP4 IGFBP6 IGFBP7 IGFBPL1 IGSF3 IGSF8 IL10RB IL12B IL13RA1 IL15 IL15RA IL16 IL17A IL17D IL17RA IL17RB IL18 IL18BP IL18R1 IL18RAP IL19 IL1R1 IL1R2 IL1RAP IL1RN IL20 IL20RA IL2RA IL32 IL33R IL34 IL36R IL3RA IL4R IL5RA IL6 IL6R IL6ST IL7R ILKAP IMPA1 ING1 INHBC INPP1 IQGAP2 IRAG2 IRAK1 ISLR2 ISM1 ITGA5 ITGAM ITGB1 ITGB1BP1 ITGB2 ITGB5 ITGB7 ITM2A IVD JAM2 KAZALD1 KCNIP4 KDR KIRREL2 KIT KITLG KLK1 KLK10 KLK11 KLK13 KLK4 KLK6 KLK8 KLRB1 KLRD1 KRT18 KRT19 KYAT1 KYNU L1CAM LACTB2 LAIR1 LAIR2 LAMA4 LAMP2 LAYN LBP LBR LCN2 LDLR LEFTY2 LEP LEPR LGALS1 LGALS3 LGALS4 LGALS8 LGALS9 LGMN LHB LHPP LIF LIFR LILRA2 LILRA5 LILRB1 LILRB2 LILRB4 LILRB5 LPL LPO LRIG1 LRP1 LRP11 LRPAP1 LRRN1 LTA LTBP2 LTBP3 LTBR LY6D LY75 LY9 LYAR LYN LYPD3 MANF MANSC1 MAP2K6 MAPT MARCO MATN2 MATN3 MB MCAM MCFD2 MDGA1 MDK MEGF10 MEGF9 MEPE MERTK MESD MET METAP2 MFAP3 MFAP5 MFGE8 MGLL MIA MIF MILR1 MITD1 MLN MME MMP1 MMP10 MMP12 MMP3 MMP7 MMP9 MNDA MOG MPIG6B MPO MSLN MSMB MSR1 MSRA MSTN MYOC MZB1 NAAA NADK NBL1 NCAM1 NCAM2 NCAN NCS1 NDRG1 NECTIN2 NECTIN4 NEFL NELL1 NELL2 NFASC NID1 NID2 NME3 NOMO1 NOS1 NOTCH1 NOTCH3 NPDC1 NPM1 NPPC NPTN NPTX1 NPTXR NPY NRCAM NRP1 NRP2 NSFL1C NT5E NTRK2 NTRK3 NUCB2 NUDC NUDT5 NXPH1 OBP2B OGFR OGN OLR1 OMD OMG OPTC OSCAR OSMR OXT P4HB PADI2 PAEP PAG1 PAM PAMR1 PAPPA PARK7 PCDH1 PCDH17 PCOLCE PCSK9 PDCD1 PDCD1LG2 PDCD5 PDCD6 PDGFA PDGFB PDGFRA PDGFRB PDLIM7 PEAR1 PEBP1 PECAM1 PFKFB2 PGF PGLYRP1 PHOSPHO1 PI3 PIGR PIK3IP1 PILRA PILRB PKLR PLA2G15 PLA2G1B PLA2G7 PLAT PLAU PLAUR PLIN3 PLPBP PLTP PLXDC1 PLXNA4 PLXNB2 PLXNB3 PM20D1 PNLIPRP2 PODXL2 POLR2F PON2 PON3 PPCDC PPIB PPP1R12A PPP1R2 PPP3R1 PRCP PRDX1 PRELP PRL PROC PRSS2 PRSS27 PRSS8 PRTG PSME1 PSME2 PSMG3 PSPN PTGDS PTH1R PTK7 PTN PTPN1 PTPRF PTPRM PTPRN2 PTPRS PTS PVALB PVR QDPR QPCT RAB6A RARRES2 RASA1 RBKS REG1A REG1B REG3A REG4 RELT REN RET RETN RGMA RGMB RNASE3 RNASET2 ROBO1 ROBO2 ROR1 RRM2B RSPO1 RSPO3 RTBDN RTN4R RWDD1 S100A11 S100A4 S100P SCAMP3 SCARA5 SCARB2 SCARF1 SCARF2 SCG2 SCG3 SCGB1A1 SCGB3A2 SCLY SDC1 SDC4 SELE SELP SELPLG SEMA3F SEMA4C SEMA4D SEMA7A SERPINA11 SERPINA9 SERPINB1 SERPINB5 SERPINB6 SERPINB8 SERPINB9 SERPINE1 SETMAR SEZ6L SEZ6L2 SFRP1 SFTPD SHMT1 SIAE SIGLEC1 SIGLEC10 SIGLEC5 SIGLEC6 SIGLEC7 SIGLEC9 SIRPA SIRPB1 SIRT2 SIRT5 SIT1 SKAP2 SLAMF7 SLAMF8 SLC16A1 SLITRK2 SLITRK6 SMAD5 SMOC1 SMOC2 SMPD1 SMPDL3A SNAP23 SNAP29 SNCG SNX9 SOD1 SOD2 SORCS2 SORD SORT1 SOST SPARC SPARCL1 SPINK1 SPINK5 SPINK6 SPINT1 SPINT2 SPOCK1 SPON1 SPON2 SPP1 SPRY2 SRC SRP14 SSC5D ST3GAL1 ST6GAL1 STAMBP STC1 STC2 STX4 STX8 SUMF2 SUSD1 SUSD2 TACSTD2 TAFA5 TARBP2 TCN2 TEK TFF1 TFF2 TFF3 TFPI TFPI2 TFRC TGFA TGFB1 TGFBI TGFBR2 TGFBR3 TGM2 THBD THBS2 THBS4 THOP1 THY1 TIA1 TIE1 TIGAR TIMD4 TIMP1 TIMP3 TIMP4 TINAGL1 TJAP1 TLR3 TMPRSS5 TMSB10 TNC TNF TNFRSF10A TNFRSF10B TNFRSF10C TNFRSF11A TNFRSF11B TNFRSF12A TNFRSF13B TNFRSF13C TNFRSF14 TNFRSF19 TNFRSF1A TNFRSF1B TNFRSF21 TNFRSF4 TNFRSF6B TNFRSF8 TNFRSF9 TNFSF10 TNFSF11 TNFSF12 TNFSF13 TNFSF13B TNFSF14 TNR TNXB TPP1 TPSAB1 TREM2 TREML2 TRIAP1 TXLNA TXNDC15 TXNDC5 TXNRD1 TYMP TYRO3 ULBP2 UMOD USP8 UXS1 VASN VCAM1 VCAN VEGFA VEGFC VEGFD VNN2 VSIG4 VSIR VTA1 VTCN1 VWA1 VWC2 VWF WARS1 WFDC12 WFDC2 WFIKKN1 WFIKKN2 WIF1 WNT9A WWP2 XCL1 XG XPNPEP2 YES1 YTHDF3

Column: 41467_2023_42682_MOESM4_ESM.xlsx-Plasma_Discovery_DEA-Protein; 41467_2023_42682_MOESM4_ESM.xlsx-Plasma_Replication_DEA-Protein
Caption: expressed (p < 0.05) in the replication cohort (Fig. 2b, c; see Supplementary Data **1**)  Supplementary Data 1
Genes (1358): AARSD1 ABHD14B ABL1 ACAA1 ACAN ACE2 ACP5 ACP6 ACTA2 ACVRL1 ACY1 ADA ADA2 ADAM15 ADAM22 ADAM23 ADAM8 ADAMTS13 ADAMTS15 ADAMTS16 ADAMTS8 ADCYAP1R1 ADGRB3 ADGRE2 ADGRE5 ADGRG1 ADGRG2 ADH4 ADM AFP AGER AGR2 AGR3 AGRN AGRP AGXT AHCY AHSP AIF1 AIFM1 AK1 AKR1B1 AKR1C4 AKT1S1 ALCAM ALDH1A1 ALDH3A1 ALPP AMBN AMBP AMFR AMIGO2 AMN AMY2A AMY2B ANG ANGPT1 ANGPT2 ANGPTL1 ANGPTL2 ANGPTL3 ANGPTL4 ANGPTL7 ANKRD54 ANPEP ANXA10 ANXA11 ANXA3 ANXA4 AOC3 APBB1IP APEX1 APLP1 APOH APOM APP APRT AREG ARG1 ARHGAP1 ARHGAP25 ARHGEF12 ARSA ARSB ART3 ARTN ASAH2 ASGR1 ATG4A ATOX1 ATP5IF1 ATP6AP2 ATXN10 AXIN1 AXL AZU1 B4GALT1 B4GAT1 BACH1 BAG3 BAG6 BAIAP2 BANK1 BAX BCAM BCAN BCL2L11 BCR BGN BID BIN2 BLMH BLVRB BMP4 BMP6 BOC BPIFB1 BRK1 BSG BST1 BST2 BTC BTN2A1 BTN3A2 C19orf12 C1QA C1QTNF1 C2 C2CD2L C4BPB CA1 CA11 CA12 CA13 CA14 CA2 CA3 CA4 CA5A CA6 CA9 CALB1 CALB2 CALCA CALCOCO1 CANT1 CAPG CARHSP1 CASP2 CASP3 CASP8 CBLIF CBLN4 CC2D1A CCDC80 CCL11 CCL13 CCL14 CCL15 CCL16 CCL17 CCL18 CCL19 CCL2 CCL20 CCL21 CCL22 CCL23 CCL24 CCL25 CCL26 CCL27 CCL28 CCL3 CCL4 CCL5 CCL7 CCL8 CCN1 CCN2 CCN3 CCN4 CCN5 CCS CCT5 CD109 CD14 CD160 CD163 CD164 CD177 CD1C CD200 CD200R1 CD207 CD209 CD22 CD244 CD27 CD274 CD276 CD28 CD2AP CD300C CD300E CD300LF CD300LG CD302 CD33 CD34 CD38 CD4 CD40 CD40LG CD46 CD48 CD5 CD55 CD58 CD59 CD6 CD63 CD69 CD70 CD74 CD79B CD83 CD84 CD8A CD93 CD99 CD99L2 CDC27 CDC37 CDCP1 CDH1 CDH15 CDH17 CDH2 CDH3 CDH5 CDH6 CDHR1 CDHR2 CDHR5 CDKN1A CDKN2D CDNF CDON CDSN CEACAM1 CEACAM21 CEACAM5 CEACAM8 CEBPB CELA3A CEP20 CEP43 CEP85 CES1 CES2 CES3 CETN2 CFC1 CGA CGREF1 CHAC2 CHGB CHI3L1 CHIT1 CHL1 CHMP1A CHRDL1 CHRDL2 CIAPIN1 CKAP4 CLC CLEC10A CLEC11A CLEC14A CLEC1A CLEC1B CLEC4A CLEC4C CLEC4D CLEC4G CLEC5A CLEC6A CLEC7A CLIP2 CLMP CLPP CLPS CLSTN1 CLSTN2 CLTA CLUL1 CNDP1 CNPY2 CNPY4 CNST CNTN1 CNTN2 CNTN3 CNTN4 CNTN5 CNTNAP2 COL18A1 COL1A1 COL4A1 COL6A3 COL9A1 COLEC12 COMP COMT CORO1A COX5B CPA1 CPA2 CPB1 CPE CPM CPPED1 CPVL CPXM1 CR2 CRACR2A CRADD CREG1 CRELD2 CRH CRHBP CRHR1 CRIM1 CRIP2 CRIPTO CRISP2 CRKL CRLF1 CRNN CRTAC1 CRTAM CSF1 CSF2RA CSF3 CST3 CST5 CST6 CST7 CSTB CTF1 CTRB1 CTRC CTSB CTSC CTSD CTSF CTSH CTSL CTSO CTSS CTSV CTSZ CX3CL1 CXADR CXCL1 CXCL10 CXCL11 CXCL12 CXCL13 CXCL14 CXCL16 CXCL17 CXCL3 CXCL5 CXCL6 CXCL8 CXCL9 DAB2 DAG1 DAPP1 DARS1 DBI DBNL DCBLD2 DCN DCTN1 DCTN2 DCTN6 DCTPP1 DCXR DDAH1 DDC DDR1 DECR1 DFFA DIABLO DKK1 DKK3 DKK4 DKKL1 DLK1 DLL1 DNAJA2 DNAJB1 DNAJB8 DNER DNMBP DNPH1 DOK2 DPEP1 DPEP2 DPP10 DPP4 DPP6 DPP7 DPT DPY30 DRAXIN DRG2 DSC2 DSG2 DSG3 DSG4 DTX3 DUOX2 DUSP3 EBAG9 ECE1 EDA2R EDAR EDIL3 EFEMP1 EFNA1 EFNA4 EGF EGFL7 EGFR EGLN1 EIF4B EIF4EBP1 EIF4G1 EIF5A ELOA ENAH ENG ENO1 ENO2 ENPP2 ENPP5 ENPP7 ENTPD2 ENTPD5 ENTPD6 EPCAM EPHA1 EPHA10 EPHA2 EPHB4 EPHB6 EPO EPS8L2 ERBB2 ERBB3 ERBB4 ERBIN EREG ERP44 ESAM ESM1 EZR F11R F2R F3 F7 F9 FABP1 FABP2 FABP4 FABP5 FABP6 FABP9 FADD FAM3B FAM3C FAP FAS FASLG FBP1 FCAR FCER2 FCGR2A FCGR2B FCGR3B FCN2 FCRL1 FCRL2 FCRL3 FCRL5 FCRL6 FCRLB FEN1 FETUB FGF19 FGF2 FGF21 FGF23 FGF5 FGFBP1 FGFR2 FGR FHIT FIS1 FKBP4 FKBP5 FLI1 FLRT2 FLT1 FLT3 FLT3LG FLT4 FMNL1 FOLR1 FOLR2 FOLR3 FOSB FOXO1 FOXO3 FRZB FST FSTL3 FUCA1 FURIN FUS FUT8 FXN FYB1 GAL GALNT10 GALNT2 GALNT3 GALNT7 GAS6 GCG GCNT1 GDF15 GDF2 GDNF GFAP GFER GFOD2 GFRA1 GFRA2 GFRA3 GGH GGT1 GGT5 GH1 GH2 GHRHR GHRL GKN1 GLB1 GLO1 GLOD4 GLRX GMPR GNE GNLY GOLM2 GOPC GP1BA GP2 GP6 GPA33 GPC1 GPC5 GPKOW GPNMB GPR37 GRAP2 GRK5 GRN GRPEL1 GSAP GSTA1 GSTA3 GUCA2A GUSB GYS1 GZMA GZMB GZMH HAGH HAO1 HARS1 HAVCR1 HAVCR2 HBEGF HBQ1 HCLS1 HDGF HEBP1 HEXIM1 HGF HGS HLA-DRA HLA-E HMBS HMOX1 HMOX2 HNMT HNRNPK HPCAL1 HPGDS HS3ST3B1 HS6ST1 HSD11B1 HSPA1A HSPB1 HSPB6 HSPG2 HTRA2 HYAL1 HYOU1 ICA1 ICAM1 ICAM2 ICAM3 ICAM4 ICAM5 ICOSLG IDS IDUA IFNG IFNGR1 IFNGR2 IFNLR1 IGF1R IGF2R IGFBP1 IGFBP2 IGFBP3 IGFBP4 IGFBP6 IGFBP7 IGFBPL1 IGSF3 IGSF8 IKBKG IL10 IL10RA IL10RB IL12B IL12RB1 IL13RA1 IL15 IL15RA IL16 IL17A IL17C IL17D IL17F IL17RA IL17RB IL18 IL18BP IL18R1 IL18RAP IL19 IL1B IL1R1 IL1R2 IL1RAP IL1RN IL20 IL20RA IL22RA1 IL2RA IL2RB IL32 IL33R IL34 IL36R IL3RA IL4R IL5 IL5RA IL6 IL6R IL6ST IL7 IL7R IMPA1 ING1 INHBC INPP1 INPPL1 IPCEF1 IQGAP2 IRAG2 IRAK1 IRAK4 ISLR2 ISM1 ITGA11 ITGA5 ITGA6 ITGAM ITGAV ITGB1 ITGB1BP1 ITGB1BP2 ITGB2 ITGB5 ITGB6 ITGB7 ITIH3 ITM2A IVD JAM2 JCHAIN KAZALD1 KDR KEL KIFBP KIR2DL3 KIR3DL1 KIRREL2 KIT KITLG KLB KLK1 KLK10 KLK11 KLK12 KLK13 KLK14 KLK4 KLK6 KLK8 KLRB1 KLRD1 KRT18 KRT19 KRT5 KYAT1 KYNU L1CAM LACTB2 LAG3 LAIR1 LAIR2 LAMA4 LAMP2 LAMP3 LAP3 LAT LAT2 LAYN LBP LBR LCN2 LDLR LEFTY2 LEP LEPR LGALS1 LGALS3 LGALS4 LGALS8 LGALS9 LGMN LHB LHPP LIF LIFR LILRA2 LILRA5 LILRB1 LILRB2 LILRB4 LILRB5 LPCAT2 LPL LPO LRIG1 LRP1 LRP11 LRPAP1 LRRC25 LRRN1 LSM1 LSP1 LTA LTA4H LTBP2 LTBP3 LTBR LXN LY6D LY75 LY9 LY96 LYN LYPD1 LYPD3 LYPD8 MAD1L1 MAEA MANF MANSC1 MAP2K6 MAP3K5 MAP4K5 MAPK9 MARCO MASP1 MATN2 MATN3 MAVS MAX MB MCAM MCFD2 MDGA1 MDK MED18 MEGF10 MEGF9 MEP1B MEPE MERTK MESD MET METAP1D METAP2 MFAP3 MFAP5 MFGE8 MGLL MGMT MIA MIF MILR1 MITD1 MLN MME MMP1 MMP10 MMP12 MMP3 MMP7 MMP8 MMP9 MNDA MOG MPHOSPH8 MPI MPIG6B MPO MSLN MSMB MSR1 MSRA MSTN MUC13 MVK MYO9B MYOC MZB1 MZT1 NAAA NADK NAMPT NBL1 NBN NCAM1 NCAM2 NCAN NCF2 NCK2 NCR1 NCS1 NDRG1 NDUFS6 NECTIN2 NECTIN4 NEFL NELL1 NELL2 NFASC NFATC1 NFKBIE NID1 NID2 NINJ1 NME3 NMNAT1 NOMO1 NOS1 NOS3 NOTCH1 NOTCH3 NPDC1 NPM1 NPPB NPPC NPTN NPTX1 NPTXR NPY NRCAM NRP1 NRP2 NSFL1C NT5C3A NT5E NTF3 NTF4 NTRK2 NTRK3 NUB1 NUCB2 NUDC NUDT5 NXPH1 OBP2B ODAM OGFR OGN OLR1 OMD OMG OPTC OSCAR OSM OSMR OXT P4HB PADI2 PAEP PAG1 PAM PAMR1 PAPPA PARK7 PARP1 PBLD PCDH1 PCDH17 PCOLCE PCSK9 PDCD1 PDCD1LG2 PDCD5 PDCD6 PDGFA PDGFB PDGFC PDGFRA PDGFRB PDLIM7 PEAR1 PEBP1 PECAM1 PFKFB2 PGF PGLYRP1 PHOSPHO1 PI3 PIGR PIK3AP1 PIK3IP1 PILRA PILRB PKLR PLA2G10 PLA2G15 PLA2G1B PLA2G2A PLA2G4A PLA2G7 PLAT PLAU PLAUR PLIN1 PLIN3 PLPBP PLTP PLXDC1 PLXNA4 PLXNB2 PLXNB3 PM20D1 PMVK PNLIPRP2 PNPT1 PODXL PODXL2 POLR2F PON2 PON3 PPCDC PPIB PPME1 PPP1R12A PPP1R2 PPP1R9B PPP3R1 PPY PQBP1 PRCP PRDX1 PRDX5 PRDX6 PRELP PRKAB1 PRKAR1A PRKRA PRL PROC PROK1 PRSS2 PRSS27 PRSS8 PRTFDC1 PRTG PRTN3 PSG1 PSIP1 PSMD9 PSME1 PSME2 PSMG3 PSPN PSRC1 PTGDS PTH1R PTK7 PTN PTPN1 PTPN6 PTPRF PTPRM PTPRN2 PTPRS PTS PTX3 PVALB PVR PXN QDPR QPCT RAB37 RAB6A RABEPK RABGAP1L RAD23B RARRES1 RARRES2 RASSF2 RBKS RBP2 RBP5 RCOR1 REG1A REG1B REG3A REG4 RELT REN RET RETN RGMA RGMB RHOC RIGI RILP RNASE3 RNASET2 RNF41 ROBO1 ROBO2 ROR1 RP2 RRM2 RRM2B RSPO1 RSPO3 RTBDN RTN4R RUVBL1 RWDD1 S100A11 S100A12 S100A16 S100A4 S100P SAMD9L SCAMP3 SCARA5 SCARB2 SCARF1 SCARF2 SCG2 SCG3 SCGB1A1 SCGB3A2 SCGN SCLY SCP2 SCRN1 SDC1 SDC4 SELE SELP SELPLG SEMA3F SEMA4C SEMA4D SEMA7A SEPTIN9 SERPINA11 SERPINA12 SERPINA9 SERPINB1 SERPINB5 SERPINB6 SERPINB8 SERPINB9 SERPINE1 SETMAR SEZ6L SEZ6L2 SF3B4 SFRP1 SFTPA1 SFTPA2 SFTPD SH2B3 SH2D1A SHMT1 SIAE SIGLEC1 SIGLEC10 SIGLEC15 SIGLEC5 SIGLEC6 SIGLEC7 SIGLEC9 SIRPA SIRPB1 SIRT2 SIRT5 SIT1 SKAP1 SKAP2 SLAMF1 SLAMF6 SLAMF7 SLAMF8 SLC16A1 SLC27A4 SLC39A14 SLC39A5 SLIT2 SLITRK2 SLITRK6 SMAD1 SMAD5 SMARCA2 SMOC1 SMOC2 SMPD1 SMPDL3A SNAP23 SNAP29 SNCG SNX9 SOD1 SOD2 SORCS2 SORD SORT1 SOST SPARC SPARCL1 SPINK1 SPINK4 SPINK5 SPINK6 SPINT1 SPINT2 SPOCK1 SPON1 SPON2 SPP1 SPRY2 SRC SRP14 SRPK2 SSC4D SSC5D ST3GAL1 ST6GAL1 STAMBP STAT5B STC1 STC2 STIP1 STK11 STK4 STX16 STX4 STX6 STX8 SUGT1 SULT1A1 SULT2A1 SUMF2 SUSD1 SUSD2 TACC3 TACSTD2 TAFA5 TANK TARBP2 TBC1D17 TBC1D23 TBC1D5 TBCB TBCC TBL1X TCL1A TCN2 TDRKH TEK TFF1 TFF2 TFF3 TFPI TFPI2 TFRC TGFA TGFB1 TGFBI TGFBR2 TGFBR3 TGM2 THBD THBS2 THBS4 THOP1 THPO THY1 TIA1 TIE1 TIMD4 TIMP1 TIMP3 TIMP4 TINAGL1 TJAP1 TLR3 TMPRSS15 TMPRSS5 TMSB10 TNC TNF TNFRSF10A TNFRSF10B TNFRSF10C TNFRSF11A TNFRSF11B TNFRSF12A TNFRSF13B TNFRSF13C TNFRSF14 TNFRSF19 TNFRSF1A TNFRSF1B TNFRSF21 TNFRSF4 TNFRSF6B TNFRSF8 TNFRSF9 TNFSF10 TNFSF11 TNFSF12 TNFSF13 TNFSF13B TNFSF14 TNR TNXB TPMT TPP1 TPPP3 TPSAB1 TRAF2 TREM2 TREML2 TRIAP1 TRIM21 TRIM5 TSHB TSLP TSPAN1 TST TXLNA TXNDC15 TXNDC5 TXNRD1 TYMP TYRO3 UBAC1 ULBP2 UMOD USO1 USP8 UXS1 VAMP5 VASN VAT1 VCAM1 VCAN VEGFA VEGFC VEGFD VMO1 VNN2 VPS37A VPS53 VSIG4 VSIR VSTM1 VSTM2L VTA1 VTCN1 VWA1 VWC2 VWF WARS1 WASF1 WFDC12 WFDC2 WFIKKN1 WFIKKN2 WIF1 WNT9A WWP2 XCL1 XG XPNPEP2 YES1 YTHDF3 ZBTB16 ZBTB17

Column: 41467_2023_42682_MOESM7_ESM.xlsx-Figure_2b-Unnamed_0
Caption: Source Data
Genes (1366): AARSD1 ABHD14B ABL1 ACAA1 ACAN ACE2 ACP5 ACP6 ACTA2 ACVRL1 ACY1 ADA ADA2 ADAM15 ADAM22 ADAM23 ADAM8 ADAMTS13 ADAMTS15 ADAMTS16 ADAMTS8 ADCYAP1R1 ADGRB3 ADGRE2 ADGRE5 ADGRG1 ADGRG2 ADH4 ADM AFP AGER AGR2 AGR3 AGRN AGRP AGXT AHCY AHSP AIF1 AIFM1 AK1 AKR1B1 AKR1C4 AKT1S1 ALCAM ALDH1A1 ALDH3A1 ALPP AMBN AMBP AMFR AMIGO2 AMN AMY2A AMY2B ANG ANGPT1 ANGPT2 ANGPTL1 ANGPTL2 ANGPTL3 ANGPTL4 ANGPTL7 ANKRD54 ANPEP ANXA10 ANXA11 ANXA3 ANXA4 AOC3 APBB1IP APEX1 APLP1 APOH APOM APP APRT AREG ARG1 ARHGAP1 ARHGAP25 ARHGEF12 ARSA ARSB ART3 ARTN ASAH2 ASGR1 ATG4A ATOX1 ATP5IF1 ATP6AP2 ATXN10 AXIN1 AXL AZU1 B4GALT1 B4GAT1 BACH1 BAG3 BAG6 BAIAP2 BAMBI BANK1 BAX BCAM BCAN BCL2L11 BCR BGN BID BIN2 BLMH BLVRB BMP4 BMP6 BOC BPIFB1 BRK1 BSG BST1 BST2 BTC BTN2A1 BTN3A2 C19orf12 C1QA C1QTNF1 C2 C2CD2L C4BPB CA1 CA11 CA12 CA13 CA14 CA2 CA3 CA4 CA5A CA6 CA9 CALB1 CALB2 CALCA CALCOCO1 CANT1 CAPG CARHSP1 CASP2 CASP3 CASP8 CBLIF CBLN4 CC2D1A CCDC80 CCL11 CCL13 CCL14 CCL15 CCL16 CCL17 CCL18 CCL19 CCL2 CCL20 CCL21 CCL22 CCL23 CCL24 CCL25 CCL26 CCL27 CCL28 CCL3 CCL4 CCL5 CCL7 CCL8 CCN1 CCN2 CCN3 CCN4 CCN5 CCS CCT5 CD109 CD14 CD160 CD163 CD164 CD177 CD1C CD200 CD200R1 CD207 CD209 CD22 CD244 CD27 CD274 CD276 CD28 CD2AP CD300C CD300E CD300LF CD300LG CD302 CD33 CD34 CD38 CD4 CD40 CD40LG CD46 CD48 CD5 CD55 CD58 CD59 CD6 CD63 CD69 CD70 CD74 CD79B CD83 CD84 CD8A CD93 CD99 CD99L2 CDC27 CDC37 CDCP1 CDH1 CDH15 CDH17 CDH2 CDH3 CDH5 CDH6 CDHR1 CDHR2 CDHR5 CDKN1A CDKN2D CDNF CDON CDSN CEACAM1 CEACAM21 CEACAM5 CEACAM8 CEBPB CELA3A CEP20 CEP43 CEP85 CES1 CES2 CES3 CETN2 CFC1 CGA CGREF1 CHAC2 CHGB CHI3L1 CHIT1 CHL1 CHMP1A CHRDL1 CHRDL2 CIAPIN1 CKAP4 CLC CLEC10A CLEC11A CLEC14A CLEC1A CLEC1B CLEC4A CLEC4C CLEC4D CLEC4G CLEC5A CLEC6A CLEC7A CLIP2 CLMP CLPP CLPS CLSTN1 CLSTN2 CLTA CLUL1 CNDP1 CNPY2 CNPY4 CNST CNTN1 CNTN2 CNTN3 CNTN4 CNTN5 CNTNAP2 COL18A1 COL1A1 COL4A1 COL6A3 COL9A1 COLEC12 COMP COMT CORO1A COX5B CPA1 CPA2 CPB1 CPE CPM CPPED1 CPVL CPXM1 CR2 CRACR2A CRADD CREG1 CRELD2 CRH CRHBP CRHR1 CRIM1 CRIP2 CRIPTO CRISP2 CRKL CRLF1 CRNN CRTAC1 CRTAM CSF1 CSF2RA CSF3 CST3 CST5 CST6 CST7 CSTB CTF1 CTRB1 CTRC CTSB CTSC CTSD CTSF CTSH CTSL CTSO CTSS CTSV CTSZ CX3CL1 CXADR CXCL1 CXCL10 CXCL11 CXCL12 CXCL13 CXCL14 CXCL16 CXCL17 CXCL3 CXCL5 CXCL6 CXCL8 CXCL9 DAB2 DAG1 DAPP1 DARS1 DBI DBNL DCBLD2 DCN DCTN1 DCTN2 DCTN6 DCTPP1 DCXR DDAH1 DDC DDR1 DECR1 DFFA DIABLO DKK1 DKK3 DKK4 DKKL1 DLK1 DLL1 DNAJA2 DNAJB1 DNAJB8 DNER DNMBP DNPH1 DOK2 DPEP1 DPEP2 DPP10 DPP4 DPP6 DPP7 DPT DPY30 DRAXIN DRG2 DSC2 DSG2 DSG3 DSG4 DTX3 DUOX2 DUSP3 EBAG9 ECE1 EDA2R EDAR EDIL3 EFEMP1 EFNA1 EFNA4 EGF EGFL7 EGFR EGLN1 EIF4B EIF4EBP1 EIF4G1 EIF5A ELOA ENAH ENG ENO1 ENO2 ENPP2 ENPP5 ENPP7 ENTPD2 ENTPD5 ENTPD6 EPCAM EPHA1 EPHA10 EPHA2 EPHB4 EPHB6 EPO EPS8L2 ERBB2 ERBB3 ERBB4 ERBIN EREG ERP44 ESAM ESM1 EZR F11R F2R F3 F7 F9 FABP1 FABP2 FABP4 FABP5 FABP6 FABP9 FADD FAM3B FAM3C FAP FAS FASLG FBP1 FCAR FCER2 FCGR2A FCGR2B FCGR3B FCN2 FCRL1 FCRL2 FCRL3 FCRL5 FCRL6 FCRLB FEN1 FETUB FGF19 FGF2 FGF21 FGF23 FGF5 FGFBP1 FGFR2 FGR FHIT FIS1 FKBP4 FKBP5 FLI1 FLRT2 FLT1 FLT3 FLT3LG FLT4 FMNL1 FOLR1 FOLR2 FOLR3 FOSB FOXO1 FOXO3 FRZB FST FSTL3 FUCA1 FURIN FUS FUT8 FXN FYB1 GAL GALNT10 GALNT2 GALNT3 GALNT7 GAS6 GCG GCNT1 GDF15 GDF2 GDNF GFAP GFER GFOD2 GFRA1 GFRA2 GFRA3 GGH GGT1 GGT5 GH1 GH2 GHRHR GHRL GKN1 GLB1 GLO1 GLOD4 GLRX GMPR GNE GNLY GOLM2 GOPC GP1BA GP2 GP6 GPA33 GPC1 GPC5 GPKOW GPNMB GPR37 GRAP2 GRK5 GRN GRPEL1 GSAP GSTA1 GSTA3 GSTP1 GUCA2A GUSB GYS1 GZMA GZMB GZMH HAGH HAO1 HARS1 HAVCR1 HAVCR2 HBEGF HBQ1 HCLS1 HDGF HEBP1 HEXIM1 HGF HGS HLA-DRA HLA-E HMBS HMOX1 HMOX2 HNMT HNRNPK HPCAL1 HPGDS HS3ST3B1 HS6ST1 HSD11B1 HSPA1A HSPB1 HSPB6 HSPG2 HTRA2 HYAL1 HYOU1 ICA1 ICAM1 ICAM2 ICAM3 ICAM4 ICAM5 ICOSLG IDS IDUA IFNG IFNGR1 IFNGR2 IFNLR1 IGF1R IGF2R IGFBP1 IGFBP2 IGFBP3 IGFBP4 IGFBP6 IGFBP7 IGFBPL1 IGSF3 IGSF8 IKBKG IL10 IL10RA IL10RB IL12B IL12RB1 IL13RA1 IL15 IL15RA IL16 IL17A IL17C IL17D IL17F IL17RA IL17RB IL18 IL18BP IL18R1 IL18RAP IL19 IL1B IL1R1 IL1R2 IL1RAP IL1RN IL20 IL20RA IL22RA1 IL2RA IL2RB IL32 IL33R IL34 IL36R IL3RA IL4R IL5 IL5RA IL6 IL6R IL6ST IL7 IL7R ILKAP IMPA1 ING1 INHBC INPP1 INPPL1 IPCEF1 IQGAP2 IRAG2 IRAK1 IRAK4 ISLR2 ISM1 ITGA11 ITGA5 ITGA6 ITGAM ITGAV ITGB1 ITGB1BP1 ITGB1BP2 ITGB2 ITGB5 ITGB6 ITGB7 ITIH3 ITM2A IVD JAM2 JCHAIN KAZALD1 KCNIP4 KDR KEL KIFBP KIR2DL3 KIR3DL1 KIRREL2 KIT KITLG KLB KLK1 KLK10 KLK11 KLK12 KLK13 KLK14 KLK4 KLK6 KLK8 KLRB1 KLRD1 KRT18 KRT19 KRT5 KYAT1 KYNU L1CAM LACTB2 LAG3 LAIR1 LAIR2 LAMA4 LAMP2 LAMP3 LAP3 LAT LAT2 LAYN LBP LBR LCN2 LDLR LEFTY2 LEP LEPR LGALS1 LGALS3 LGALS4 LGALS8 LGALS9 LGMN LHB LHPP LIF LIFR LILRA2 LILRA5 LILRB1 LILRB2 LILRB4 LILRB5 LPCAT2 LPL LPO LRIG1 LRP1 LRP11 LRPAP1 LRRC25 LRRN1 LSM1 LSP1 LTA LTA4H LTBP2 LTBP3 LTBR LXN LY6D LY75 LY9 LY96 LYAR LYN LYPD1 LYPD3 LYPD8 MAD1L1 MAEA MANF MANSC1 MAP2K6 MAP3K5 MAP4K5 MAPK9 MAPT MARCO MASP1 MATN2 MATN3 MAVS MAX MB MCAM MCFD2 MDGA1 MDK MED18 MEGF10 MEGF9 MEP1B MEPE MERTK MESD MET METAP1D METAP2 MFAP3 MFAP5 MFGE8 MGLL MGMT MIA MIF MILR1 MITD1 MLN MME MMP1 MMP10 MMP12 MMP3 MMP7 MMP8 MMP9 MNDA MOG MPHOSPH8 MPI MPIG6B MPO MSLN MSMB MSR1 MSRA MSTN MUC13 MVK MYO9B MYOC MZB1 MZT1 NAAA NADK NAMPT NBL1 NBN NCAM1 NCAM2 NCAN NCF2 NCK2 NCR1 NCS1 NDRG1 NDUFS6 NECTIN2 NECTIN4 NEFL NELL1 NELL2 NFASC NFATC1 NFKBIE NID1 NID2 NINJ1 NME3 NMNAT1 NOMO1 NOS1 NOS3 NOTCH1 NOTCH3 NPDC1 NPM1 NPPB NPPC NPTN NPTX1 NPTXR NPY NRCAM NRP1 NRP2 NSFL1C NT5C3A NT5E NTF3 NTF4 NTRK2 NTRK3 NUB1 NUCB2 NUDC NUDT5 NXPH1 OBP2B ODAM OGFR OGN OLR1 OMD OMG OPTC OSCAR OSM OSMR OXT P4HB PADI2 PAEP PAG1 PAM PAMR1 PAPPA PARK7 PARP1 PBLD PCDH1 PCDH17 PCOLCE PCSK9 PDCD1 PDCD1LG2 PDCD5 PDCD6 PDGFA PDGFB PDGFC PDGFRA PDGFRB PDLIM7 PEAR1 PEBP1 PECAM1 PFKFB2 PGF PGLYRP1 PHOSPHO1 PI3 PIGR PIK3AP1 PIK3IP1 PILRA PILRB PKLR PLA2G10 PLA2G15 PLA2G1B PLA2G2A PLA2G4A PLA2G7 PLAT PLAU PLAUR PLIN1 PLIN3 PLPBP PLTP PLXDC1 PLXNA4 PLXNB2 PLXNB3 PM20D1 PMVK PNLIPRP2 PNPT1 PODXL PODXL2 POLR2F PON2 PON3 PPCDC PPIB PPME1 PPP1R12A PPP1R2 PPP1R9B PPP3R1 PPY PQBP1 PRCP PRDX1 PRDX5 PRDX6 PRELP PRKAB1 PRKAR1A PRKRA PRL PROC PROK1 PRSS2 PRSS27 PRSS8 PRTFDC1 PRTG PRTN3 PSG1 PSIP1 PSMD9 PSME1 PSME2 PSMG3 PSPN PSRC1 PTGDS PTH1R PTK7 PTN PTPN1 PTPN6 PTPRF PTPRM PTPRN2 PTPRS PTS PTX3 PVALB PVR PXN QDPR QPCT RAB37 RAB6A RABEPK RABGAP1L RAD23B RARRES1 RARRES2 RASA1 RASSF2 RBKS RBP2 RBP5 RCOR1 REG1A REG1B REG3A REG4 RELT REN RET RETN RGMA RGMB RHOC RIGI RILP RNASE3 RNASET2 RNF41 ROBO1 ROBO2 ROR1 RP2 RRM2 RRM2B RSPO1 RSPO3 RTBDN RTN4R RUVBL1 RWDD1 S100A11 S100A12 S100A16 S100A4 S100P SAMD9L SCAMP3 SCARA5 SCARB2 SCARF1 SCARF2 SCG2 SCG3 SCGB1A1 SCGB3A2 SCGN SCLY SCP2 SCRN1 SDC1 SDC4 SELE SELP SELPLG SEMA3F SEMA4C SEMA4D SEMA7A SEPTIN9 SERPINA11 SERPINA12 SERPINA9 SERPINB1 SERPINB5 SERPINB6 SERPINB8 SERPINB9 SERPINE1 SETMAR SEZ6L SEZ6L2 SF3B4 SFRP1 SFTPA1 SFTPA2 SFTPD SH2B3 SH2D1A SHMT1 SIAE SIGLEC1 SIGLEC10 SIGLEC15 SIGLEC5 SIGLEC6 SIGLEC7 SIGLEC9 SIRPA SIRPB1 SIRT2 SIRT5 SIT1 SKAP1 SKAP2 SLAMF1 SLAMF6 SLAMF7 SLAMF8 SLC16A1 SLC27A4 SLC39A14 SLC39A5 SLIT2 SLITRK2 SLITRK6 SMAD1 SMAD5 SMARCA2 SMOC1 SMOC2 SMPD1 SMPDL3A SNAP23 SNAP29 SNCG SNX9 SOD1 SOD2 SORCS2 SORD SORT1 SOST SPARC SPARCL1 SPINK1 SPINK4 SPINK5 SPINK6 SPINT1 SPINT2 SPOCK1 SPON1 SPON2 SPP1 SPRY2 SRC SRP14 SRPK2 SSC4D SSC5D ST3GAL1 ST6GAL1 STAMBP STAT5B STC1 STC2 STIP1 STK11 STK4 STX16 STX4 STX6 STX8 SUGT1 SULT1A1 SULT2A1 SUMF2 SUSD1 SUSD2 TACC3 TACSTD2 TAFA5 TANK TARBP2 TBC1D17 TBC1D23 TBC1D5 TBCB TBCC TBL1X TCL1A TCN2 TDRKH TEK TFF1 TFF2 TFF3 TFPI TFPI2 TFRC TGFA TGFB1 TGFBI TGFBR2 TGFBR3 TGM2 THBD THBS2 THBS4 THOP1 THPO THY1 TIA1 TIE1 TIGAR TIMD4 TIMP1 TIMP3 TIMP4 TINAGL1 TJAP1 TLR3 TMPRSS15 TMPRSS5 TMSB10 TNC TNF TNFRSF10A TNFRSF10B TNFRSF10C TNFRSF11A TNFRSF11B TNFRSF12A TNFRSF13B TNFRSF13C TNFRSF14 TNFRSF19 TNFRSF1A TNFRSF1B TNFRSF21 TNFRSF4 TNFRSF6B TNFRSF8 TNFRSF9 TNFSF10 TNFSF11 TNFSF12 TNFSF13 TNFSF13B TNFSF14 TNR TNXB TPMT TPP1 TPPP3 TPSAB1 TRAF2 TREM2 TREML2 TRIAP1 TRIM21 TRIM5 TSHB TSLP TSPAN1 TST TXLNA TXNDC15 TXNDC5 TXNRD1 TYMP TYRO3 UBAC1 ULBP2 UMOD USO1 USP8 UXS1 VAMP5 VASN VAT1 VCAM1 VCAN VEGFA VEGFC VEGFD VMO1 VNN2 VPS37A VPS53 VSIG4 VSIR VSTM1 VSTM2L VTA1 VTCN1 VWA1 VWC2 VWF WARS1 WASF1 WFDC12 WFDC2 WFIKKN1 WFIKKN2 WIF1 WNT9A WWP2 XCL1 XG XPNPEP2 YES1 YTHDF3 ZBTB16 ZBTB17

Column: 41467_2023_42682_MOESM7_ESM.xlsx-Figure_2c-Unnamed_0
Caption: Source Data
Genes (50): ADA2 ADAM8 CCL17 CCL22 CCL3 CD22 CD27 CD300E CD40LG CD48 CD5 CD6 CD79B CHI3L1 CLEC6A CRTAM CST7 CXCL10 CXCL11 CXCL13 CXCL8 CXCL9 FASLG FCN2 FCRL1 FCRL5 FYB1 GZMA GZMB GZMH ICAM3 IL18 IL2RA KLRB1 LTA LY9 MMP9 MZB1 PDCD1 SDC1 SETMAR SLAMF7 TACSTD2 TFPI2 TNF TNFRSF13B TNFRSF1B TNFRSF9 TNFSF14 TYMP

Column: 41467_2023_42682_MOESM7_ESM.xlsx-Figure_S3-Group; 41467_2023_42682_MOESM7_ESM.xlsx-Figure_S5-Unnamed_0
Caption: Source Data
Genes (53): ADA2 ADAM8 CCL17 CCL22 CCL3 CD22 CD27 CD300E CD40LG CD48 CD5 CD6 CD79B CHI3L1 CLEC6A CRTAM CST7 CXCL10 CXCL11 CXCL13 CXCL8 CXCL9 FASLG FCN2 FCRL1 FCRL5 FYB1 GZMA GZMB GZMH ICAM3 IL12B IL18 IL1RN IL2RA KLRB1 LTA LY9 MMP9 MZB1 NEFL PDCD1 SDC1 SETMAR SLAMF7 TACSTD2 TFPI2 TNF TNFRSF13B TNFRSF1B TNFRSF9 TNFSF14 TYMP

Column: 41467_2023_42682_MOESM7_ESM.xlsx-Figure_S6-Unnamed_0; 41467_2023_42682_MOESM7_ESM.xlsx-Figure_S7-Unnamed_0; 41467_2023_42682_MOESM7_ESM.xlsx-Figure_S10-Unnamed_0
Caption: Source Data
Genes (47): ADA2 ADAM8 CCL17 CCL22 CCL3 CD22 CD27 CD300E CD40LG CD48 CD5 CD6 CD79B CHI3L1 CLEC6A CRTAM CST7 CXCL10 CXCL11 CXCL13 CXCL8 CXCL9 FASLG FCN2 FCRL1 FCRL5 FYB1 GZMA GZMB GZMH ICAM3 IL18 KLRB1 LTA LY9 MMP9 MZB1 PDCD1 SDC1 SETMAR SLAMF7 TNF TNFRSF13B TNFRSF1B TNFRSF9 TNFSF14 TYMP

Column: 41467_2023_42682_MOESM7_ESM.xlsx-Figure_S12-Unnamed_0
Caption: Source Data
Genes (36): ACTN4 ADCYAP1R1 AK1 ALPP APOH ARHGAP25 BAX CARHSP1 CDKN2D CORO1A COX5B CRHR1 DCTN1 DECR1 DPY30 FKBP5 FOXO3 GRAP2 HEBP1 HNRNPK IL1B ITGA6 MPHOSPH8 MUC13 PLA2G2A PODXL PPM1A PQBP1 PRKCQ RABGAP1L RHOC SCRN1 SKAP1 SMAD1 STX6 ZBTB16
